Source: Rummagene, which extracts columns of genes from supplementary tables. Genes are given as human symbols even where the study used another organism, and not in the table's order.

Genes (7): SRSF1, SRSF2, SRSF3, SRSF4, SRSF5, SRSF6, SRSF7
Column: pgen.1008459.s011.docx-0-Splicing_factor
Caption: that the E6 mRNA slow FRAP recovery plot reverted to faster recovery (Fig 3C, **S3 Table**)  The statistical differences between FRAP experiments which were performed on the E6 gene in cells overexpressing several splicing factors compared to control cells (Fig 3).(DOCX)  Click here for additional data file

Genes (9): SRPK1, SRSF1, SRSF2, SRSF3, SRSF4, SRSF5, SRSF6, SRSF7, TNPO3
Column: pgen.1008459.s013.docx-0-Gene
Caption: of U2OS cells, using primers that contain the appropriate restriction site as listed in **S5 Table**  The list of primers containing the appropriate restriction sites used to amplify the ORF of several genes to create the plasmids encoding SRSF1-7, Clk1, SRPK1 and the TNPO3 cargo binding domain.(DOCX)  Click here for additional data file

Genes (7): SNRNP70, SRSF2, SRSF4, SRSF5, SRSF6, SRSF7, U2AF2
Column: pgen.1008459.s009.docx-0-Splicing_factor
Caption: whereas some factors had distinctly different dynamics in each compartment (U1-70K, SRSF7, PRP8, SRSF4) (**S1**)  The statistical differences between FRAP experiments that were performed on several splicing factors in three different sub-nuclear compartments: On the active gene, in the nucleoplasm, and in nuclear speckles (Fig 2).(DOCX)  Click here for additional data file

Paper: PMC6901260
